Paper: PMC12872463
Gene lists read by software from the paper's tables and supplementary files (Rummagene). Names were converted to human gene symbols, whatever the organism studied; row order is not kept.

Column: 41586_2025_9808_MOESM1_ESM.pdf-14-Human_orthologs
Genes (19): AFG1L, CDS1, COQ10A, COX15, ELP3, GATB, GET3, GTPBP3, GUK1, MRPL12, MRPL19, MRPL20, MTO1, MTRF1L, NEMF, NOP10, OGDH, PYGL, RAD51
